Paper: PMC11002936
Source: Rummagene, which extracts columns of genes from supplementary tables. Genes are given as human symbols even where the study used another organism, and not in the table's order.

Column: jo3c02163_si_001.pdf-0-Page
Genes (11): RPS15 RPS17 RPS18 RPS19 RPS20 RPS21 RPS23 RPS25 RPS26 RPS28 RPS5
